Paper: PMC8806254
Gene lists read by software from the paper's tables and supplementary files (Rummagene). Names were converted to human gene symbols, whatever the organism studied; row order is not kept.

Column: KBIE_A_1880718_SM4631.xlsx-Table_S3-ARGgene
Caption: Supplemental Material  Click here for additional data file
Genes (189): ADAM12 TPM1 CD44 PRRX1 RHOB MYL9 LRRC15 GADD45A VCAM1 GEM DPYSL3 TNC ECM2 EMP3 GPC1 COL7A1 IL6 VIM ACTA2 MFAP5 NID2 CAPG FSTL3 ITGB1 ITGAV IL32 FAP PMP22 LOX NOTCH2 PTX3 HTRA1 TGFB1 IGFBP2 SLIT3 TAGLN BMP1 LAMC2 FAS TGFBR3 EFEMP2 LUM TPM4 FERMT2 QSOX1 PLOD3 ITGB3 SPARC LOXL1 PLAUR P3H1 SNAI2 THBS1 PCOLCE2 MATN2 SDC1 SERPINE1 FBLN5 NNMT PCOLCE SERPINE2 TGFBI ITGA5 FMOD CXCL8 SCG2 MSX1 PLOD1 SERPINH1 SFRP1 MCM7 VCAN AREG COL11A1 FBLN1 CALD1 APLP1 FOXC2 THBS2 JUN COLGALT1 ITGB5 COL6A3 PDGFRB LAMA1 PTHLH TGM2 RGS4 ANPEP TNFRSF11B COL5A2 FLNA MGP PMEPA1 CDH11 IL15 TFPI2 MMP14 MEST SLIT2 MAGEE1 FZD8 CXCL1 PVR PFN2 FSTL1 COL4A1 SGCB LOXL2 COL3A1 BGN FUCA1 VEGFC TNFRSF12A VEGFA MYLK LAMA3 BDNF TPM2 CADM1 CDH6 DST TIMP3 DAB2 GJA1 IGFBP4 THY1 FBLN2 COL4A2 NTM ELN DCN CXCL6 COMP CTHRC1 COL1A1 SPOCK1 COL16A1 GPX7 BASP1 INHBA CALU COL12A1 ECM1 PDLIM4 NT5E FGF2 LRP1 TIMP1 CRLF1 SPP1 PLOD2 COL1A2 COL6A2 CAP2 GREM1 ITGA2 SDC4 GAS1 SNTB1 OXTR POSTN FN1 COL5A1 SFRP4 ENO2 COL8A2 CDH2 MXRA5 WNT5A DKK1 LAMC1 TNFAIP3 COPA LAMA2 GADD45B CXCL12 MATN3 COL5A3 FBN1 WIPF1 IGFBP3 CD59 SAT1 PPIB EDIL3 MMP2 LGALS1 MMP1
